Source: Rummagene, which extracts columns of genes from supplementary tables. Genes are given as human symbols even where the study used another organism, and not in the table's order.

Genes (1321): ABAT, ABCB1, ABCB11, ABCB4, ABCB5, ABCC1, ABCC2, ABCC3, ABCC4, ABCG2, ACE, ACE2, ACER2, ACHE, ACP1, ACP3, ACR, ACVR1, ACVR2A, ACVR2B, ADA, ADAM12, ADCY10, ADCY5, ADCYAP1R1, ADH1A, ADH1B, ADH7, ADK, ADORA1, ADORA2A, ADORA2B, ADORA3, ADRA1A, ADRA1B, ADRA1D, ADRA2A, ADRA2B, ADRA2C, ADRB1, ADRB2, ADRB3, AHCY, AHR, AKR1A1, AKR1B1, AKR1B10, AKR1B15, AKR1C1, AKR1C2, AKR1C3, AKR1C4, AKR1E2, AKT1, AKT2, AKT3, ALB, ALDH1A1, ALDH1A2, ALDH1A3, ALDH1B1, ALDH2, ALDH5A1, ALK, ALOX12, ALOX12B, ALOX15, ALOX15B, ALOX5, ALOXE3, ALPG, ALPI, ALPL, ALPP, AMD1, AMY1A, AMY1B, AMY1C, AMY2A, AMY2B, ANPEP, AOC2, AOC3, AOX1, APAF1, APEX1, APP, AR, ASAH1, ATF1, ATG4B, ATIC, ATP12A, ATP1A1, ATP5F1A, ATP5F1B, ATP5F1C, AURKB, AVPR2, AXL, B4GALT1, BACE1, BACE2, BAZ2A, BAZ2B, BBOX1, BCHE, BCL2, BCL2L1, BCL2L2, BCL9, BHMT, BLK, BMP1, BRAF, BRD9, BRDT, BRS3, BRSK1, C1R, C5AR1, CA1, CA12, CA13, CA14, CA2, CA3, CA4, CA5A, CA5B, CA6, CA7, CA9, CACNA1D, CALM1, CAMK1, CAMK2A, CAMK2B, CAMK2D, CAMK2G, CAMK4, CAMKK1, CAMKK2, CAPN1, CAPN2, CAPNS1, CASP2, CASP3, CASP6, CASP7, CASP8, CBFB, CBR1, CBR3, CBX4, CBX7, CCKAR, CCKBR, CCNA2, CCNB1, CCND1, CCND3, CCNE1, CCNE2, CCNH, CCNK, CCNT1, CCR4, CCR6, CD14, CD38, CD4, CD69, CD81, CDA, CDC25A, CDC25B, CDC25C, CDC42, CDC42BPA, CDC42BPB, CDC45, CDK1, CDK13, CDK14, CDK15, CDK17, CDK18, CDK2, CDK3, CDK4, CDK5, CDK5R1, CDK6, CDK8, CDK9, CDKL5, CDYL2, CELA1, CERT1, CES1, CES2, CFTR, CHAT, CHEK1, CHEK2, CHRFAM7A, CHRM1, CHRM2, CHRM3, CHRM4, CHRM5, CHRNA1, CHRNA2, CHRNA3, CHRNA4, CHRNA7, CHRNB1, CHRNB2, CHRNB4, CHRND, CHRNG, CHUK, CILK1, CISD1, CLK1, CLK2, CLK3, CMA1, CNOT7, CNR1, CNR2, COLQ, COMT, COXFA4, COXFA4L2, CPA1, CPA3, CPN1, CPT1A, CPT1B, CPT2, CREB1, CREBBP, CRYZ, CSNK1A1, CSNK1A1L, CSNK1D, CSNK1E, CSNK1G2, CSNK1G3, CSNK2A1, CSNK2A2, CSNK2B, CTBP2, CTDSP1, CTRB1, CTSB, CTSD, CTSG, CTSH, CTSK, CTSL, CTSV, CXCL10, CXCL8, CXCR1, CXCR4, CYP11B1, CYP11B2, CYP17A1, CYP19A1, CYP1A1, CYP1A2, CYP1B1, CYP24A1, CYP26A1, CYP26B1, CYP27A1, CYP27B1, CYP2A6, CYP2B6, CYP2C19, CYP2C8, CYP2C9, CYP2D6, CYP2E1, CYP2J2, CYP3A4, CYP3A5, CYP3A7, CYP4A11, CYP4F2, CYP51A1, CYSLTR1, DAGLA, DAO, DAPK1, DAPK2, DAPK3, DBH, DCK, DCLK3, DCT, DDC, DDO, DGUOK, DHCR7, DHFR, DHFR2, DHODH, DMPK, DNM1, DNMT1, DNMT3B, DNPEP, DNPH1, DOT1L, DPP4, DPYD, DRD1, DRD2, DRD3, DRD4, DRD5, DSTYK, DTYMK, DUSP22, DUSP3, DYRK1A, DYRK1B, DYRK2, DYRK3, DYRK4, EBP, ECE1, EDNRA, EDNRB, EEF1A1, EEF1A2, EEF2K, EGFR, EGLN1, EHMT1, EHMT2, EIF4H, ELANE, ELAVL1, ENPEP, ENPP2, ENTPD2, EP300, EPAS1, EPHA1, EPHA2, EPHA4, EPHA5, EPHA6, EPHA7, EPHA8, EPHB1, EPHB2, EPHB3, EPHB4, EPHX1, EPHX2, ERAP1, ERAP2, ERBB2, ERBB3, ERBB4, ERCC1, ERCC4, ERCC5, ERN1, ESR1, ESR2, ESRRA, ESRRB, ESRRG, EZH1, EZH2, EZR, F10, F2, F2RL3, F3, F5, F7, F9, FAAH, FABP1, FABP12, FABP2, FABP3, FABP4, FABP5, FABP6, FABP7, FABP9, FADS1, FDFT1, FDPS, FEN1, FFAR1, FFAR4, FGB, FGF1, FGF2, FGR, FKBP1A, FKBP4, FKBP5, FLT1, FLT3, FLT4, FNTA, FNTB, FOLH1, FOS, FPR1, FPR2, FSHR, FTO, FUCA1, FUT4, FUT6, FUT7, FYN, G6PC1, G6PD, GABBR1, GABBR2, GABRA1, GABRA2, GABRA3, GABRA6, GABRB1, GABRB2, GABRB3, GABRG2, GABRQ, GABRR2, GAPDH, GAPDHS, GBA1, GBA2, GC, GCGR, GDA, GFER, GGPS1, GHSR, GJA1, GLA, GLI1, GLI2, GLI3, GLO1, GLRA1, GLRB, GLTP, GNAI1, GNAI3, GNAO1, GNB1, GNG2, GP6, GPBAR1, GPER1, GPR139, GPR17, GPR174, GPR18, GPR183, GPR34, GPR35, GPR84, GRIA1, GRIA2, GRIA3, GRIA4, GRIK1, GRIK2, GRIK3, GRIK5, GRK1, GRK6, GRM2, GRM4, GRM6, GRM7, GRPR, GSK3A, GSK3B, GSR, GSTA1, GSTK1, GSTM1, GUSB, HAAO, HAO1, HARS1, HASPIN, HCAR1, HCAR2, HCAR3, HCK, HCN4, HCRTR1, HDAC1, HDAC10, HDAC11, HDAC2, HDAC3, HDAC4, HDAC5, HDAC6, HDAC7, HDAC8, HDAC9, HGFAC, HIF1A, HIF1AN, HIPK4, HK1, HK2, HKDC1, HLA-A, HLCS, HMGCR, HNF4A, HPD, HPGD, HPGDS, HPN, HPRT1, HPSE, HPSE2, HRAS, HRH1, HRH2, HSD11B1, HSD11B1L, HSD11B2, HSD17B1, HSD17B10, HSD17B14, HSD17B2, HSD17B3, HSD17B7, HSD3B1, HSP90AA1, HSPA1A, HSPA1L, HSPA2, HSPA5, HSPA6, HSPA8, HSPA9, HSPD1, HTR1A, HTR1B, HTR1D, HTR1E, HTR1F, HTR2A, HTR2B, HTR2C, HTR3A, HTR3B, HTR4, HTR5A, HTR6, HTR7, IARS1, ICMT, IDE, IDO1, IDO2, IGF1R, IGF2R, IGFBP1, IGFBP2, IGFBP3, IGFBP4, IGFBP5, IGFBP6, IKBKB, IKBKG, IL1B, IL2, IL6, IMPDH1, IMPDH2, INMT, JUN, JUNB, JUND, KAT2B, KAT5, KCNA1, KCNA10, KCNA2, KCNA3, KCNA4, KCNA5, KCNA6, KCNA7, KCNB1, KCNB2, KCND3, KCNH2, KCNH6, KCNH7, KCNK2, KCNK3, KCNK9, KCNMA1, KCNN1, KCNN2, KCNN3, KCNN4, KDM1A, KDM2A, KDM2B, KDM3A, KDM4A, KDM4B, KDM4C, KDM4D, KDM4E, KDM5A, KDM5B, KDM5C, KDM6B, KDM7A, KDR, KIF11, KIF20A, KISS1R, KIT, KLF5, KLK14, KLK2, KLK5, KLK7, KMO, KMT2A, KMT5C, KRAS, KYNU, L3MBTL1, L3MBTL3, LAP3, LCE3A, LCK, LCN2, LCN9, LCT, LDHA, LDHB, LDLR, LGALS1, LGALS3, LGALS4, LGALS7, LGALS7B, LGALS8, LGALS9, LGALS9B, LGALS9C, LGMN, LHCGR, LIG1, LIMK1, LIPF, LNPEP, LOXL2, LPA, LPAR1, LPAR2, LPAR3, LPAR4, LPAR5, LPAR6, LRP6, LRP8, LRRK2, LSM6, LSS, LTA4H, LTB4R, LTK, LY96, LYN, LYPLA1, LYPLA2, MAG, MAGI3, MAK, MALT1, MAN1B1, MAN2A1, MAN2B1, MAOA, MAOB, MAP2K1, MAP2K2, MAP2K5, MAP3K11, MAP3K7, MAPK10, MAPK11, MAPK12, MAPK13, MAPK14, MAPK15, MAPK8, MAPK9, MAPKAPK2, MAPT, MARK2, MARK4, MAX, MB, MBL2, MBNL1, MBNL2, MBNL3, MBTD1, MC1R, MC3R, MC4R, MC5R, MCL1, MDH1, MDH2, MET, METAP1, MGLL, MGMT, MIF, MITF, MLNR, MLYCD, MME, MMEL1, MMP1, MMP10, MMP11, MMP12, MMP13, MMP14, MMP15, MMP16, MMP17, MMP2, MMP20, MMP25, MMP26, MMP27, MMP3, MMP7, MMP8, MMP9, MNAT1, MPEG1, MPG, MPO, MSR1, MT-ND1, MT-ND2, MT-ND3, MT-ND4, MT-ND4L, MT-ND5, MT-ND6, MTNR1A, MTNR1B, MTOR, MTTP, MYC, MYLK, NAAA, NAE1, NCEH1, NCOA1, NCOA2, NCOA3, NCOR1, NCOR2, NDUFA1, NDUFA10, NDUFA11, NDUFA12, NDUFA13, NDUFA2, NDUFA3, NDUFA5, NDUFA6, NDUFA7, NDUFA8, NDUFA9, NDUFAB1, NDUFAF1, NDUFAF2, NDUFAF3, NDUFAF4, NDUFB1, NDUFB10, NDUFB11, NDUFB2, NDUFB3, NDUFB4, NDUFB5, NDUFB6, NDUFB7, NDUFB8, NDUFB9, NDUFC1, NDUFC2, NDUFS1, NDUFS2, NDUFS3, NDUFS4, NDUFS5, NDUFS6, NDUFS7, NDUFS8, NDUFV1, NDUFV2, NDUFV3, NEK2, NEK6, NEU3, NFE2L2, NFKB1, NISCH, NLRP1, NLRP3, NMBR, NMUR2, NOD1, NOD2, NOS1, NOS2, NOS3, NOX1, NOX4, NPBWR1, NPC1L1, NPEPPS, NPSR1, NPY2R, NPY5R, NQO1, NQO2, NR0B1, NR0B2, NR1H2, NR1H3, NR1H4, NR1I2, NR1I3, NR2E3, NR3C1, NR3C2, NR4A1, NR4A2, NR5A1, NRAS, NSD2, NT5E, NUAK1, ODC1, OGT, OPRD1, OPRK1, OPRL1, OPRM1, OXER1, P2RX1, P2RX4, P2RX7, P2RY1, P2RY10, P2RY11, P2RY14, P2RY2, P2RY4, P2RY6, P4HA1, P4HB, P4HTM, PABPC1, PAFAH1B2, PAK1, PAM, PARG, PARP1, PARP10, PARP14, PARP15, PAX8, PBK, PBRM1, PCNA, PCSK1, PCSK2, PCSK5, PCSK6, PCSK7, PDCD4, PDE11A, PDE1A, PDE4B, PDE4C, PDE4D, PDE5A, PDF, PDGFRA, PDK1, PDK3, PDK4, PDPK1, PGD, PGF, PGM1, PGR, PHF8, PHGDH, PHKG2, PHLPP2, PIK3C2G, PIK3CA, PIK3CB, PIK3CD, PIK3CG, PIK3R1, PIM1, PIM2, PIM3, PIN1, PIN4, PIP5K1C, PKN1, PKN2, PLA2G10, PLA2G1B, PLA2G2A, PLA2G2C, PLA2G2D, PLA2G2E, PLA2G4A, PLA2G4B, PLA2G4C, PLA2G5, PLAA, PLAT, PLAU, PLAUR, PLCG1, PLCG2, PLEC, PLG, PMM2, PMP2, PNP, POLA1, POLB, POLG, POLH, POLI, POLK, POLL, POLM, PON1, PORCN, PPARA, PPARD, PPARG, PPIA, PPIB, PPID, PPIG, PREP, PRKAA1, PRKAB2, PRKACA, PRKCA, PRKCB, PRKCD, PRKCE, PRKCG, PRKCH, PRKCQ, PRKCZ, PRKD2, PRKD3, PRKDC, PRKG1, PRKG2, PRKX, PRMT1, PRMT7, PRSS1, PRTN3, PSMB5, PSMB8, PSMB9, PSMD14, PTAFR, PTGDR, PTGER1, PTGER2, PTGER3, PTGER4, PTGES, PTGFR, PTGIR, PTGR1, PTGS1, PTGS2, PTK2, PTK6, PTP4A3, PTPN1, PTPN11, PTPN12, PTPN13, PTPN2, PTPN6, PTPN7, PTPRA, PTPRC, PTPRCAP, PTPRF, PTPRS, PYGB, PYGL, PYGM, QDPR, QTRT1, RABGGTA, RABGGTB, RAC1, RAD51, RAD52, RAF1, RARA, RARB, RARG, RARS1, RASGRP1, RASGRP3, RB1, RBBP9, RBP4, RCE1, RDH8, REL, RELA, REN, RET, RHOA, RIPK2, RNASE1, RNASE2, RNASEH1, RNASEL, RNPEP, ROCK1, ROCK2, RORA, RORC, RPA1, RPS6KA2, RPS6KA3, RPS6KA5, RPS6KB2, RRM1, RUVBL1, RXRA, RXRB, RXRG, RYR1, RYR2, RYR3, S100B, S1PR1, S1PR2, S1PR3, S1PR4, S1PR5, SAE1, SAT1, SCN3A, SCN4A, SCN8A, SELE, SELL, SELP, SENP1, SENP2, SENP6, SENP7, SENP8, SERPINA6, SERPINE1, SETD7, SETDB1, SGK2, SHBG, SHH, SI, SIGMAR1, SIRT5, SLC10A1, SLC10A2, SLC11A2, SLC12A2, SLC12A5, SLC13A5, SLC15A1, SLC16A1, SLC16A10, SLC16A2, SLC16A3, SLC16A7, SLC18A2, SLC18A3, SLC1A1, SLC1A2, SLC1A3, SLC1A5, SLC22A1, SLC22A12, SLC22A2, SLC22A3, SLC22A6, SLC22A8, SLC25A20, SLC28A1, SLC28A2, SLC28A3, SLC29A1, SLC2A1, SLC37A4, SLC47A1, SLC47A2, SLC5A1, SLC5A10, SLC5A11, SLC5A2, SLC5A3, SLC5A4, SLC5A7, SLC5A9, SLC6A1, SLC6A11, SLC6A14, SLC6A2, SLC6A3, SLC6A4, SLC6A5, SLC6A7, SLC6A9, SLC7A11, SLC7A5, SLC8A1, SLC9A1, SLCO1A2, SLCO1B1, SLCO2A1, SLCO2B1, SLCO4C1, SMAD3, SMARCA2, SMPD2, SMS, SNCA, SOAT1, SOAT2, SORT1, SPHK1, SPHK2, SPR, SPTLC1, SPTLC2, SQLE, SRC, SRD5A1, SRD5A2, SREBF1, SREBF2, SRM, SRPK1, SSTR1, SSTR2, SSTR3, SSTR4, SSTR5, ST14, ST3GAL1, ST3GAL3, ST6GAL1, STAT1, STAT2, STAT3, STAT4, STK17A, STK17B, STK3, STK32A, STK35, STS, SUCNR1, SUV39H1, SYK, TAAR1, TAAR5, TAB1, TACR1, TACR2, TACR3, TAOK1, TAOK3, TARS1, TAS1R1, TAS1R2, TAS1R3, TAS2R14, TAS2R31, TBXA2R, TBXAS1, TCF4, TDO2, TDP1, TDP2, TERT, TGM1, TGM3, TH, THRA, THRB, TK1, TK2, TLR2, TLR4, TLR8, TLR9, TMIGD3, TMPRSS6, TNF, TNFRSF1A, TNKS, TNKS2, TNNC1, TNNI3, TNNT2, TOP1, TOP2A, TOP2B, TPH1, TPMT, TPSAB1, TRPA1, TRPM2, TRPM5, TRPM8, TRPV1, TRPV2, TRPV4, TSPO, TSSK1B, TSSK2, TTR, TUBB1, TUBB3, TXNRD2, TYMP, TYMS, TYR, TYRP1, UBA2, UBE2I, UBLCP1, UCHL1, UCKL1, UGCG, UGT2A1, UGT2A3, UGT2B10, UGT2B11, UGT2B15, UGT2B17, UGT2B28, UGT2B4, UGT2B7, ULK2, UMPS, UPP1, UQCRC1, UQCRH, USP4, USP5, UTS2R, VCP, VDR, VEGFA, VLDLR, VRK2, WARS1, XBP1, XDH, XPO1, YARS1, YES1, YWHAG, ZACN
Column: Table7.xlsx-Table_S7_Components_and_targets-Target
Caption: Click here for additional data file

Genes (960): A2M, ABCA1, ABCB1, ABCC6, ABCC8, ABCG2, ABHD2, ABO, ACAD9, ACCS, ACD, ACE, ACE2, ACHE, ACKR3, ACOT4, ACSM3, ACSS2, ACTA2, ACVRL1, ADA2, ADAM11, ADAM17, ADAMTS1, ADAMTS13, ADCY9, ADD1, ADH1B, ADH1C, ADIPOQ, ADM, ADORA1, ADRA1A, ADRA2B, ADRB1, ADRB2, AFP, AGA, AGER, AGO2, AGT, AGTR1, AGTR2, AGXT2, AHR, AHSG, AIFM1, AK1, AKR1A1, AKR1B1, AKR1C4, AKT1, ALB, ALDH1L1, ALDH2, ALDH7A1, ALOX12, ALOX5, ALOX5AP, ANGPT1, ANGPT2, ANGPTL3, ANK2, ANXA1, ANXA2, AOC3, AP2B1, APEX1, APLNR, APOA1, APOA5, APOB, APOC3, APOD, APOE, APOH, APOL1, APP, APRT, AQP4, AR, ARC, AREG, ARHGEF10, ARL6IP6, ARR3, ARSA, ASCL1, ASIC1, ASIC5, ASPG, ATF3, ATM, ATP2B1, ATP5MK, AVP, AXL, BAD, BARD1, BAX, BAZ1B, BCHE, BCL2, BCL2A1, BDNF, BECN1, BHMT, BID, BIRC5, BMP7, BNIP3, BNIP3L, BRCA2, BRS3, C3, C4B, C5, CACNA1A, CAD, CALD1, CALM1, CALM2, CALM3, CAMKK2, CAPN1, CAPN10, CAPN2, CARD8, CARMIL1, CARTPT, CASP3, CASP6, CASP8, CASP9, CASQ1, CASR, CASZ1, CAT, CAV1, CBFA2T2, CBS, CCDC102B, CCDC88A, CCL11, CCL2, CCL22, CCL3, CCL4, CCL4L1, CCL4L2, CCL7, CCM2, CCR2, CCR5, CCS, CD14, CD34, CD36, CD40, CD40LG, CD47, CD68, CD86, CDCA5, CDK5, CDK5R1, CDK6, CDKAL1, CDKN1B, CDKN2A, CDKN2B, CDKN3, CEACAM1, CEACAM20, CEBPD, CELSR1, CERT1, CETP, CFH, CHD3, CHDH, CHI3L1, CHIT1, CHMP2B, CIITA, CILP2, CIRBP, CLDN1, CLDN5, CLDN7, CLDND1, CLIP2, CLOCK, CNR1, COL11A2, COL4A1, COL4A2, COMT, COX8A, CPB2, CRH, CRHBP, CRIP3, CRP, CRTC1, CRYGD, CRYZ, CS, CSF2, CSF3, CSF3R, CSRP3, CST3, CX3CR1, CXADR, CXCL10, CXCL12, CXCL16, CXCL2, CXCL8, CXCR2, CXCR3, CXCR4, CXCR6, CYBA, CYBB, CYP11B2, CYP1A1, CYP2B6, CYP2C19, CYP2C8, CYP2C9, CYP2J2, CYP4A11, CYP4F2, DCTN5, DCX, DDAH1, DDAH2, DECR1, DEFB1, DEFB104A, DEFB104B, DEFB4A, DEFB4B, DHX40, DMRT1, DMXL2, DNASE1, DNMT3A, DPM3, DUOX1, DUOX2, DVL1, DYNLL1, ECE1, EDIL3, EDN1, EDNRA, EDNRB, EEF1A2, EFNA5, EGF, EGFL7, EGR1, EGR2, EGR4, EIF2S1, ELANE, ELN, ENG, ENO2, ENPP1, ENPP4, ENSA, ENTPD1, EPCAM, EPHB2, EPHX2, EPN1, EPO, ERCC2, ERCC6, ERCC6L, ESR1, ESR2, EZH2, F11, F11R, F12, F13A1, F2, F2R, F2RL3, F3, F5, F7, F8, FABP2, FABP4, FADD, FADS1, FARP1, FAS, FASLG, FBN1, FBN2, FCN2, FGA, FGB, FGF1, FGF13, FGF2, FGF21, FGG, FH, FLAD1, FLG, FLNA, FLT1, FMNL2, FOLH1, FOS, FOXF2, FTO, FUNDC2, FUT1, FXN, G6PD, GABRA6, GALNT2, GAMT, GAS6, GATA3, GATA4, GATM, GCH1, GCHFR, GCKR, GDF10, GDF15, GDNF, GFAP, GGCX, GH1, GHR, GHRL, GHSR, GIP, GIPR, GJA1, GJA4, GLA, GLP1R, GNAQ, GNB3, GNLY, GOLGB1, GORASP1, GP1BA, GP6, GP9, GPR42, GPX1, GPX3, GPX4, GRHL1, GRIA2, GRIK2, GRIN1, GRIN2A, GRIN2B, GRK2, GRK4, GRM2, GRPEL1, GSDME, GSR, GSTK1, GSTM1, GSTO1, GTF2I, GTF2IRD1, GUCY1A1, HABP2, HAMP, HAP1, HAS2, HBA1, HBA2, HBB, HDAC1, HDAC2, HDAC4, HDAC5, HDAC9, HFE, HIF1A, HLA-A, HLA-DPB1, HLA-DRB1, HLA-G, HMGB1, HMOX1, HOMER1, HOMER2, HOMER3, HP, HPGDS, HPSE, HPSE2, HRH1, HSD17B6, HSPA12B, HSPA1A, HSPA1B, HSPA1L, HSPA2, HSPA4, HSPB1, HSPB2, HSPB3, HSPD1, HTR1A, HTR1D, HTR2A, HTR2B, HTR4, HTRA1, HTRA2, ICAM1, IDS, IFNB1, IGF1, IGF1R, IGFALS, IGFBP3, IL10, IL11, IL12A, IL13, IL16, IL17A, IL17B, IL17C, IL18, IL18RAP, IL1A, IL1B, IL1RN, IL20, IL21, IL22, IL38, IL4, IL4R, IL5, IL5RA, IL6, IL6R, IL6ST, IL9, IMPA2, INPP5D, INPPL1, INS, IRF1, IRF3, IRF4, IRF9, IRX4, ITGA2, ITGA2B, ITGAL, ITGAV, ITGB2, ITGB3, ITPK1, JAG1, JAK2, JPH3, JUNB, KALRN, KCNA3, KCNJ13, KCNK17, KCNK2, KCNK3, KCNMA1, KCNQ1, KDM2B, KDR, KIF1B, KIF6, KLF2, KLK1, KLK4, KLK6, KLKB1, KRIT1, LAMA1, LAMC2, LAMP3, LARS1, LARS2, LCN2, LDLR, LEP, LGALS2, LIF, LIMK1, LIPC, LLGL2, LMNA, LPA, LPAR2, LPL, LRCH1, LRP1, LRP6, LRRFIP1, LSAMP, LTA, LTA4H, LTB4R, LTB4R2, LTBR, LTC4S, MADD, MAG, MAML3, MANF, MAOA, MAP3K11, MAP3K5, MAP6, MAPK1, MASP2, MAT1A, MAX, MBL2, MBP, MCEMP1, MDH2, MDM4, MEPE, METTL18, MFN2, MICAL2, MIF, MIP, MLXIPL, MMD, MMP1, MMP10, MMP12, MMP14, MMP2, MMP3, MMP7, MMP9, MMRN1, MMUT, MNAT1, MOG, MOK, MPIG6B, MPO, MRPL18, MSC, MT-CO1, MT-CO2, MT-CO3, MT-CYB, MT-ND1, MT-ND5, MT-ND6, MT2A, MT3, MTHFR, MTOR, MTR, MTRR, MTX1, MUSK, MYH14, MYH15, NAA25, NAMPT, NDUFC2, NEDD4L, NEIL1, NES, NFE2L2, NFKB1, NFKBIA, NGB, NGF, NGFR, NINJ2, NKX2-5, NLRP3, NOD1, NOD2, NOP2, NOS1, NOS2, NOS3, NOTCH1, NOTCH3, NOX4, NPAS4, NPPA, NPPB, NPR3, NPY, NQO1, NR1I3, NR3C2, NR4A2, NR4A3, NRG1, NTF3, NTRK2, OCLN, ODC1, OGG1, OLR1, OMG, OPA1, OR10A4, ORAI1, P2RX7, P2RY1, P2RY12, P4HB, PADI4, PAEP, PAOX, PAPPA2, PARK7, PARP1, PAWR, PC, PCSK9, PDCD10, PDE11A, PDE3A, PDE4D, PDE4DIP, PDE5A, PDGFA, PDGFD, PDGFRA, PDGFRB, PECAM1, PF4, PHACTR1, PHF14, PHF20L1, PIK3CA, PIK3CB, PIK3CD, PIK3CG, PIK3R1, PIN1, PINK1, PITX2, PKD1L3, PLA2G15, PLA2G1B, PLA2G2A, PLA2G6, PLA2G7, PLAT, PLAU, PLCG1, PLD1, PLG, PLIN1, PLK2, PLPP3, PM20D1, PMM2, PNMT, POLG, POLK, PON1, PON2, PON3, POU2F3, PPARA, PPARG, PPARGC1A, PPBP, PPIG, PPP1R1B, PREP, PRG3, PRH1, PRH2, PRKAA2, PRKAG2, PRKAR1A, PRKCH, PRL, PRNP, PROCR, PROM1, PROS1, PROZ, PRPF8, PRRC2A, PSEN1, PSMA6, PSMB7, PSMD9, PTGER1, PTGER2, PTGES, PTGIS, PTGS1, PTGS2, PTPN22, PTPRB, PTPRG, PTPRZ1, RAB4A, RAC1, RAMP1, RAPGEF3, RAPSN, RASIP1, RBM45, RBM8A, RCAN1, RCOR1, RELA, REM1, REN, RENBP, REST, RET, RETN, RFC2, RGMA, RGS7, RHO, RMC1, RNASE2, RNASE3, RNF146, RNLS, ROBO3, ROPN1, RPL28, RUNX1, RUNX1T1, RUVBL2, RXRA, RYR1, S100A1, S100A5, S100B, SAA1, SACM1L, SAMHD1, SCN2A, SCN5A, SDHA, SDHAF2, SDHB, SDHC, SDHD, SELE, SELENOS, SELL, SELP, SELPLG, SEMA3A, SEMA5B, SEMA6A, SERPINA3, SERPINA9, SERPINB2, SERPINB6, SERPINC1, SERPINE1, SERPINE2, SERPINF1, SERPINH1, SERPINI1, SETD2, SGK1, SH2B3, SH3PXD2A, SHC1, SHH, SHMT1, SIGMAR1, SIK3, SIRT1, SIRT3, SLC11A2, SLC12A2, SLC17A3, SLC19A1, SLC1A2, SLC1A4, SLC23A1, SLC25A38, SLC2A1, SLC2A10, SLC30A3, SLC33A1, SLC35F3, SLC44A2, SLC5A4, SLC6A4, SLC7A13, SLC8A1, SLCO6A1, SLPI, SMAD1, SMAD3, SMARCA4, SMO, SMOX, SMURF2, SNAP91, SOD1, SOD2, SORBS1, SPG7, SPHK2, SPIDR, SPP1, SPSB4, SRF, SRSF3, SSTR4, ST8SIA4, STAT1, STAT3, STIM1, SUGP1, SULT1E1, SYT1, TAC1, TAS2R50, TBC1D9, TBCEL, TBL1X, TBL2, TBX3, TBXAS1, TCF7L2, TCFL5, TCN2, TEAD1, TEK, TEKT4, TFAM, TFPI2, TGFB1, TGFBI, TGFBR3, TGM2, TH, THBD, THBS1, TICAM1, TIMP1, TIMP2, TIMP3, TIPARP, TK2, TLR3, TLR4, TLR7, TLR8, TMBIM6, TMED9, TMEM127, TNF, TNFAIP6, TNFRSF11B, TNFRSF12A, TNFRSF13B, TNFRSF1A, TNFSF10, TNFSF12, TNFSF12-TNFSF13, TNFSF14, TNFSF4, TNNI3, TNNT2, TOLLIP, TP53, TPP2, TPPP, TRAF1, TRAF6, TRAP1, TREM2, TREX1, TRIB1, TRIM13, TRIM69, TRMU, TRPM4, TRPM7, TSPAN10, TSPAN15, TSPAN2, TSPO, TTC7B, TTR, TUBB1, TULP2, TXN, TXNRD1, TXNRD2, UBE2Z, UBIAD1, UBR3, UCN, UCP2, UGT1A1, UNG, UPK3B, UPP1, USP18, VAMP8, VCAM1, VDR, VEGFA, VHL, VKORC1, VPS51, VWF, WDFY4, WDR12, WDTC1, WFS1, WNK1, WNT2B, WRN, XDH, XPNPEP1, XRCC1, XYLB, ZBTB16, ZC3H12A, ZC3HC1, ZCCHC14, ZCCHC8, ZFHX3, ZMPSTE24, ZNF880
Column: Table1.xlsx-Table_S1_Pathogenetic_genes-Gene_Name
Caption: Click here for additional data file

Genes (49): AKT1, AKT2, BRAF, CDC42, CHRM2, CHUK, CREB1, EGFR, EPHA2, ERBB2, ERBB3, ERBB4, FLT1, FLT4, FOS, HRAS, IGF1R, IKBKB, IKBKG, JUN, KDR, KIT, MAP2K1, MAP2K2, MAPK10, MAPK11, MAPK13, MAPK14, MAPK8, MAPK9, MAPKAPK2, MET, MYC, NFKB1, NOS3, NR4A1, NRAS, PAK1, PIK3R1, PLA2G4A, PRKACA, PRKCA, PRKCB, PRKCG, PTK2, RAC1, RAF1, RELA, VEGFA
Column: Table11.xlsx-Table_S11_docking_simulations-Protein
Caption: Click here for additional data file

Paper: PMC9136080 (part 2 of 2)
